Paper: PMC12728835 (part 1 of 2)
Source: Rummagene, which extracts columns of genes from supplementary tables. Genes are given as human symbols even where the study used another organism, and not in the table's order.

Column: 41587_2025_2853_MOESM4_ESM.xlsx-mature_endo_prog_Cyto-Gene
Genes (2259): AARS1 AARS2 ABCA1 ABCA2 ABCA3 ABCA7 ABCC1 ABCC10 ABCC5 ABCD1 ABCD4 ABCF1 ABCF3 ABHD4 ABL1 ABR ABTB2 ACACA ACACB ACAD10 ACADVL ACE2 ACHE ACIN1 ACKR4 ACLY ACO1 ACO2 ACOX3 ACTA1 ACTB ACTC1 ACTG1 ACTMAP ACTN1 ACTN3 ACTN4 ACVR1B ADA2 ADAM19 ADAM21 ADAMTS12 ADAMTS16 ADAMTS7 ADAMTS9 ADAMTSL1 ADAMTSL4 ADAR ADARB1 ADCY3 ADCY6 ADCY9 ADD1 ADGRA2 ADGRD1 ADGRG1 ADGRL1 ADGRV1 ADM2 AEBP1 AFAP1 AFF2 AGAP1 AGAP6 AGFG2 AGPAT1 AGPAT4 AGRN AHCYL1 AHCYL2 AHDC1 AHNAK AHNAK2 AJAP1 AK2 AK4 AKAP13 AKAP19 AKAP8L AKNA ALDH18A1 ALDH1A3 ALDH4A1 ALG12 ALPK2 ALPK3 ALPL ALS2CL AMBRA1 AMER1 AMOT AMOTL1 AMOTL2 AMPD2 ANAPC1 ANGEL1 ANGPTL1 ANK1 ANKFY1 ANKRD11 ANKRD17 ANKRD33B ANKRD36 ANKRD36B ANKRD36C ANKRD52 ANKS1A ANKS6 ANKZF1 ANO8 ANXA11 ANXA6 AOPEP AP1B1 AP1G2 AP1M1 AP2A1 AP2A2 AP2B1 AP2M1 AP3B2 AP3D1 AP3S2 AP5B1 APBA1 APLP2 APOB APOBEC3C APP ARAF ARAP1 ARAP3 ARCN1 ARF1 ARF3 ARFGAP1 ARGLU1 ARHGAP1 ARHGAP11B ARHGAP23 ARHGAP26 ARHGAP27 ARHGAP30 ARHGAP31 ARHGAP33 ARHGAP4 ARHGAP8 ARHGDIA ARHGEF1 ARHGEF10L ARHGEF11 ARHGEF17 ARHGEF18 ARHGEF2 ARHGEF40 ARHGEF9 ARID1A ARID1B ARID3A ARID3B ARL10 ARMC5 ARMCX4 ARMH3 ARNT ARPC4-TTLL3 ARRB1 ASAP3 ASCC2 ASXL1 ASXL3 ATAT1 ATF6B ATF7-NPFF ATG13 ATG2A ATG2B ATG7 ATG9A ATG9B ATN1 ATP10B ATP11A ATP13A1 ATP13A2 ATP13A4 ATP1A1 ATP1A2 ATP1B2 ATP2A2 ATP2B4 ATP6AP1 ATP6V0A1 ATP7B ATP8B2 ATP9A ATRN ATXN1L ATXN2L ATXN7L3 AUTS2 B4GALNT3 B4GALT1 BABAM2 BAG6 BAHCC1 BAHD1 BASP1 BAX BAZ2A BBOX1 BCAM BCAS3 BCL2L1 BCL9 BCL9L BCOR BCORL1 BCR BICRA BIN1 BIRC6 BKGD BLTP2 BLTP3A BMP1 BMP2 BORCS8-MEF2B BRAT1 BRD2 BRD3 BRD4 BRPF1 BRPF3 BRSK1 BSG BSN BTN3A3 C15orf62 C1QTNF3 C1QTNF7 C1orf226 C2CD3 C6orf132 CABIN1 CABLES2 CACHD1 CACNA1A CACNA1B CACNA1C CACNA1E CACNA1H CACNA2D2 CACNB1 CACNB2 CACNG4 CAD CADM1 CADPS CALCOCO1 CALM3 CALML4 CALR CAMK2D CAMSAP1 CAMSAP3 CAMTA2 CAND2 CAPN1 CAPN15 CAPN2 CAPN5 CAPN6 CAPNS1 CARD11 CARM1 CARMIL1 CARMIL2 CASC3 CASK CASKIN2 CASP2 CASTOR2 CBARP CBFA2T2 CBL CC2D1A CC2D1B CCAR2 CCDC120 CCDC124 CCDC136 CCDC141 CCDC57 CCDC80 CCDC85C CCDC88C CCDC97 CCKBR CCNF CCNK CCNL2 CCSER1 CD151 CD200R1 CD276 CDC37 CDC42BPB CDC42BPG CDC42EP3 CDC42SE1 CDCA8 CDCP1 CDH1 CDH13 CDH2 CDH24 CDH3 CDH4 CDH6 CDHR3 CDK11A CDK11B CDK12 CDK16 CDK18 CDK5RAP3 CDK9 CDKN2B CDT1 CECR2 CELF1 CELSR1 CELSR2 CELSR3 CENPT CEP131 CEP164 CEP170B CEP250 CEP85 CER1 CFAP47 CGN CHD1L CHD3 CHD4 CHD8 CHERP CHFR CHMP4B CHP1 CHPF CHPF2 CHRNB2 CHRNG CHST3 CHTF18 CIC CIT CIZ1 CKB CKMT1B CLASRP CLCN2 CLCN6 CLDN20 CLEC16A CLIP2 CLIP3 CLK3 CLMN CLPTM1 CLSTN1 CLSTN3 CLTC CLTCL1 CLU CLUH CMIP CMTR1 CNKSR1 CNN1 CNN2 CNNM2 CNNM3 CNNM4 CNOT12 CNOT3 CNPPD1 CNTNAP1 CNTNAP3B CNTROB COBL COG1 COL10A1 COL12A1 COL18A1 COL1A1 COL1A2 COL25A1 COL27A1 COL2A1 COL4A1 COL4A2 COL4A3 COL4A4 COL4A5 COL4A6 COL5A1 COL5A2 COL6A1 COL6A2 COLEC12 COLGALT1 COLQ COMMD3-BMI1 COPA COPG1 CORO6 CORO7 COX10 CPAMD8 CPNE1 CPSF1 CPSF7 CPT1B CPXM1 CRAMP1 CRAT CREB3L1 CREB3L2 CREBBP CREBZF CRIM1 CRMP1 CROCC CRTC1 CRTC2 CRTC3 CRY2 CSAD CSMD2 CSMD3 CSNK1D CSNK1E CSPG4 CTC1 CTNNB1 CTNND1 CTNND2 CTSB CTSD CTTN CUBN CUL7 CUL9 CXCR5 CXXC1 CYB5R3 CYFIP1 CYFIP2 CYP2S1 CYTH2 DAAM2 DAB2 DAB2IP DAG1 DAGLA DAPK1 DAPK3 DBN1 DCAF15 DCAF8 DCHS1 DCTN1 DDA1 DDB1 DDR1 DDTL DDX11 DDX17 DDX39B DDX41 DDX49 DDX51 DDX53 DDX54 DELE1 DENND1A DENND2B DENND2D DENND3 DENND4B DENND5A DGCR2 DGCR8 DGKD DGKQ DGKZ DGLUCY DHCR24 DHCR7 DHDDS DHTKD1 DHX16 DHX30 DHX34 DHX38 DIAPH1 DIP2A DLG4 DLG5 DLGAP4 DMAC2 DMPK DMWD DMXL2 DNAAF5 DNAAF9 DNAH1 DNAJC11 DNAJC5 DNHD1 DNM1 DNM2 DNMT1 DNMT3B DOCK2 DOCK3 DOCK5 DOCK6 DOCK7 DOCK8 DOP1B DOT1L DPF2 DPP3 DPP9 DPYSL2 DPYSL3 DRC4 DROSHA DSCAM DSP DTNB DTX2 DTX4 DUOX1 DUOX2 DUOXA2 DUSP28 DVL2 DVL3 DYNC1H1 DYNLRB1 DYSF DZIP1L E2F4 E4F1 EBLN2 ECE1 EDC4 EEF2 EFHC1 EFHD1 EFNA5 EFNB1 EFNB2 EFR3B EFS EFTUD2 EGFR EGR1 EHD1 EHD2 EHD3 EHMT1 EHMT2 EIF2B4 EIF2B5 EIF3B EIF3C EIF3CL EIF4G1 ELAC2 ELF4 ELMO1 EMC1 EMILIN2 EML2 EML6 ENO1 ENOSF1 ENTREP3 EOLA1 EP300 EP400 EPAS1 EPB41L3 EPB41L4A EPG5 EPHA1 EPHA2 EPHA4 EPHB2 EPHB3 EPHB4 EPHB6 EPN1 EPPK1 EPS15L1 EPS8L2 EPSTI1 ERBB2 ERBB3 ERBB4 ERC1 ERC2 ERCC2 ERF ERMP1 ERN1 ERV3-1 ERVH48-1 ESPL1 ESRP2 ESYT1 ESYT3 EVC EVI2B EVI5L EVL EWSR1 EXOC3 EXOC4 EXOC7 EXOSC6 EXTL3 EYA3 EZR FAAP100 FADS2 FAHD2A FAM120C FAM156B FAM193A FAM193B FAM20A FAM219A FAM219B FAM222B FAM234A FAM50A FANCA FANCD2 FARP1 FASN FASTKD4 FAT1 FAT2 FAT4 FBF1 FBLN1 FBLN2 FBN1 FBN2 FBN3 FBRS FBXL18 FBXL19 FBXL2 FBXL7 FBXO10 FBXO25 FBXO41 FCHSD1 FGD1 FGFR1 FGFR3 FGFRL1 FHIP1B FHIP2B FHIT FHOD1 FIGNL2 FILIP1L FIRRM FKBP10 FKBP15 FKBP8 FKBP9 FLII FLNA FLNB FLNC FLRT2 FLRT3 FMNL3 FN1 FN3K FNBP4 FNDC1 FOSL2 FOXJ2 FOXK1 FOXM1 FOXP4 FOXRED2 FRAS1 FREM1 FREM2 FRY FSCN1 FSD1L FSIP2 FTSJ3 FURIN FUS FXR2 FXYD6 FZD4 FZD5 G6PD GAA GAB2 GABARAPL1 GABBR1 GABRE GAK GALNT10 GALNT16 GALNT2 GANAB GAPDH GARIN6 GAS7 GATA4 GATA6 GATAD2A GATM GBF1 GCN1 GCOM1 GDF7 GDI1 GEMIN5 GGA1 GGA2 GGA3 GGCX GGT7 GIGYF1 GIT1 GK3 GLDC GLG1 GLI1 GLI2 GLIPR1 GLIPR2 GLIS2 GMIP GMPPB GNA12 GNAI2 GNAO1 GNB2 GNB3 GNL3L GNS GOLGA2 GOLGA3 GOLGA8A GOLGA8B GOLGA8H GON4L GORASP1 GORASP2 GPATCH8 GPC1 GPC3 GPC4 GPI GPR107 GPR171 GPR21 GPR34 GPR52 GPR82 GPRC5A GPRIN2 GPS1 GPS2 GPT2 GRAMD1A GREB1 GRIK5 GRIN2B GRIN2D GRINA GRIPAP1 GRK2 GRM3 GRN GSE1 GTF2F1 GTF2H4 GTF2IRD1 GTF3C1 GTF3C2 GTF3C5 GTPBP1 GTPBP3 GVQW3 GYG2 GYS1 H1-0 H2BC21 H6PD HABP2 HAUS5 HCFC1 HCLS1 HCN4 HDAC5 HDAC6 HDAC7 HDGF HDGFL2 HDLBP HECTD3 HECTD4 HEG1 HEMK1 HEPH HERC1 HERC2 HERC3 HGS HGSNAT HIC1 HIC2 HID1 HIF1AN HIF3A HIPK2 HK1 HLA-B HMCN1 HMCN2 HMGA1 HMGXB3 HNF1B HNF4A HNRNPA2B1 HNRNPD HNRNPL HNRNPUL1 HNRNPUL2 HSF1 HSP90AB1 HSP90B1 HSPA12A HSPA1B HSPA2 HSPG2 HTT HUWE1 HYDIN HYOU1 IDH3G IER2 IFFO1 IFFO2 IFT122 IFT140 IFT172 IGDCC4 IGF1 IGF1R IGF2 IGF2BP1 IGF2R IGFBP3 IGFBP5 IGLON5 IGSF1 IGSF3 IGSF9 IGSF9B IKZF4 IL17RA IL18BP ILF3 INCENP INF2 INKA2 INPP4A INPP5D INPP5E INPPL1 INSR INTS1 INTS3 INTS4 INTS9 IPO13 IPO4 IQCE IQGAP2 IQGAP3 IQSEC1 IRAG1 IRGQ IRS1 IRS4 ITGA11 ITGA3 ITGA5 ITGA7 ITGA9 ITGB5 ITPK1 ITPR3 ITSN1 JARID2 JCAD JRK JUNB JUP KALRN KANK2 KANSL1 KANSL3 KAT2A KAT7 KATNIP KCNC3 KCNC4 KCND1 KCNH1 KCNIP2 KCNJ16 KCNJ3 KCNJ9 KCTD13 KCTD7 KDELR1 KDM1A KDM2A KDM2B KDM3B KDM4B KDM4C KDM5B KDM5C KDM6B KEL KHDC4 KHSRP KIAA0319L KIAA0930 KIAA1217 KIAA1549 KIAA1671 KIF12 KIF13B KIF18B KIF1A KIF1B KIF1C KIF20A KIF21B KIF22 KIF26A KIF26B KIF3C KIF5A KIF7 KIFC1 KIRREL1 KLC1 KLC2 KLF8 KLHDC4 KLHL17 KMT2B KMT2D KMT5C KNDC1 KPNA6 KRT8 KSR1 KSR2 L1CAM L3HYPDH L3MBTL1 L3MBTL2 LAMA1 LAMA2 LAMA5 LAMB1 LAMB2 LAMC1 LAMP1 LARGE1 LARP1 LAS1L LASP1 LCAT LCP1 LDB1 LDLRAD2 LDOC1 LENG8 LETM1 LGALS3BP LGR5 LHX4 LIFR LIG1 LIG3 LIMCH1 LIMD1 LIMK1 LINGO1 LLGL1 LLGL2 LMCD1 LMF2 LMNA LMNB2 LMTK3 LOXL2 LOXL4 LPCAT1 LPCAT3 LPCAT4 LPIN3 LRBA LRCH4 LRIG1 LRIG3 LRP1 LRP2 LRP4 LRP5 LRPAP1 LRRC14 LRRC3 LRRC41 LRRC47 LRRC59 LRRC7 LRRC75A LRRC8A LRRN1 LRRTM2 LSR LTB4R LTBP1 LTBP2 LTBP4 LY6G5B LZTR1 MAB21L2 MACF1 MADD MAGEB17 MAGED1 MAGED4 MAGOHB MAN2A2 MAN2B1 MAN2B2 MAP1A MAP1B MAP1S MAP3K14 MAP3K9 MAP4 MAP4K2 MAP4K4 MAP7D1 MAPK7 MAPK8IP3 MAPKAPK2 MAPKBP1 MAPRE2 MARCHF1 MARK2 MARK4 MARS1 MARVELD1 MASP2 MAST2 MAST3 MAST4 MAT2A MATCAP1 MAU2 MAVS MAZ MBD1 MBD6 MCAM MCC MCM2 MCM3 MCM3AP MCM5 MCM7 MCOLN1 MCTS1 MDC1 MDK MDN1 MECP2 MED12 MED14 MED15 MED16 MED22 MED24 MED25 MED28 MEF2D MEGF6 MEGF8 MEIS1 MEN1 MEPCE METTL22 METTL3 MFGE8 MGRN1 MICAL1 MICAL2 MICAL3 MICALL1 MIDEAS MIDN MIER2 MIGA2 MINK1 MKNK2 MKS1 MLLT1 MLLT6 MLXIP MLYCD MMP14 MMP15 MMP2 MMS19 MN1 MNMIP1 MNT MOB3A MOGS MON2 MORC2 MORC4 MOV10 MPLKIP MPRIP MRC2 MROH1 MRPS25 MRTFA MSH5 MSI1 MSN MSTO1 MTA1 MTA2 MTCL2 MTHFD1 MTHFR MTMR1 MTOR MTSS1 MTSS2 MUC12 MUC16 MUC3A MUC4 MUS81 MVB12B MXRA5 MYADM MYBBP1A MYBL2 MYEF2 MYH10 MYH14 MYH9 MYL9 MYO10 MYO18A MYO19 MYO1C MYO1D MYO5B MYO7A MYO9B MYOF MYORG MYRF NABP1 NACAD NACC1 NADSYN1 NAIP NALF2 NAT10 NATD1 NAV1 NAV2 NBEA NBEAL2 NBL1 NBPF1 NBPF11 NBPF12 NBPF15 NBPF26 NBPF8 NBPF9 NCAM1 NCAPD2 NCAPD3 NCDN NCKAP5L NCKIPSD NCLN NCOA1 NCOA6 NCOR2 NCSTN NDOR1 NDRG1 NDRG4 NDST1 NDST2 NDUFAF7 NECTIN1 NECTIN2 NEDD9 NEK6 NEK9 NELFA NELFE NEO1 NES NEU3 NEURL4 NF1 NF2 NFASC NFAT5 NFATC4 NFE2L1 NFKB2 NFKBIZ NFRKB NFYC NHERF1 NHSL1 NHSL2 NHSL3 NID1 NID2 NISCH NKAIN1 NKD1 NKIRAS2 NKTR NLGN2 NLGN3 NMNAT2 NNAT NOC2L NOL4L NOL6 NOMO1 NOMO2 NONO NOP2 NOP9 NOS1AP NOTCH1 NOTCH2 NOTCH2NLB NOTCH2NLC NOTCH3 NOVA2 NPC1 NPEPL1 NPIPA1 NPIPB11 NPIPB12 NPIPB4 NPIPB5 NPLOC4 NPNT NPRL3 NPTXR NR3C2 NR6A1 NRBP1 NRBP2 NRDC NRG4 NRIP2 NRP1 NRP2 NTN1 NUAK2 NUCB1 NUDC NUDT4 NUMA1 NUP160 NUP188 NUP210 NUP214 NUP62 NUP62CL NUP98 NUTM2D NUTM2G NXF1 NXN NYNRIN OBSCN OBSL1 ODF2 OGDH OGDHL OGFR OGT OLFML2A OMG OR13H1 OR5P2 OR5P3 OS9 OSBPL10 OSBPL7 OSMR OTUD5 OVCH2 OXER1 P2RY13 P2RY14 P3H1 P3H2 P4HB PABPC1L PABPN1 PACS1 PACS2 PACSIN1 PAK4 PALM2AKAP2 PAMR1 PAN2 PAPLN PAQR6 PARP1 PARP6 PARVA PASK PATL1 PATZ1 PBX2 PBXIP1 PC PCBP1 PCBP2 PCDH1 PCDH10 PCDH15 PCDH7 PCDHA12 PCDHA13 PCDHA6 PCDHGA12 PCDHGB7 PCDHGC3 PCGF2 PCIF1 PCNT PCNX2 PCNX3 PCSK5 PCSK7 PDAP1 PDCD11 PDE10A PDGFRB PDIA3 PDIA4 PDLIM7 PDPK1 PDPR PDZRN3 PEA15 PEG10 PELP1 PER1 PER2 PES1 PEX26 PFAS PFKL PFKM PFKP PFN1 PGAP6 PHC1 PHF12 PHF21B PHF8 PHGDH PHKA1 PHKA2 PHLDB1 PHLPP1 PHRF1 PI4K2A PI4KA PI4KB PIANP PIAS3 PIAS4 PIEZO1 PIEZO2 PIF1 PIGG PIGO PIGT PIK3C2B PIK3R2 PILRB PIP5K1C PITPNM1 PITPNM2 PITRM1 PKD1 PKD1L2 PKM PKN1 PLA2G6 PLA2R1 PLBD2 PLCB2 PLCB3 PLCD1 PLCE1 PLCG1 PLCG2 PLCXD1 PLCXD3 PLD2 PLD3 PLEC PLEKHA6 PLEKHA7 PLEKHG2 PLEKHG3 PLEKHG5 PLEKHG7 PLEKHH1 PLEKHM2 PLGLB1 PLK1 PLOD1 PLOD3 PLTP PLXNA1 PLXNA2 PLXNA3 PLXNB1 PLXNB2 PLXND1 PML PNPLA2 PNPLA6 PODXL POGZ POLA2 POLD1 POLE POLL POLM POLR1A POLR2A POLR2E POLRMT POM121 POM121C POMT1 POMT2 POTEE POTEF POU5F2 PPAN PPARD PPARGC1B PPFIBP2 PPIL2 PPIP5K1 PPL PPM1G PPME1 PPP1R10 PPP1R12B PPP1R13L PPP1R15A PPP1R18 PPP1R26 PPP1R3E PPP1R9B PPP2R1A PPP2R5D PPP5C PPP6R1 PPP6R2 PPRC1 PRAF2 PRAG1 PRCC PREX1 PRKACA PRKCG PRKCSH PRKCZ PRKD1 PRKD2 PRKDC PRMT1 PRMT2IP PRODH PROM2 PROSER1 PROSER3 PRPF19 PRPF31 PRPF6 PRPF8 PRR12 PRR14 PRR36 PRRC2A PRRC2B PRRT2 PRRT3 PRSS48 PRSS8 PRUNE2 PSAP PSMD11 PSMD2 PSMD3 PSME3 PSMF1 PSPC1 PTBP1 PTBP2 PTGFRN PTK2B PTK7 PTMS PTPN13 PTPN14 PTPN18 PTPN23 PTPN5 PTPRD PTPRF PTPRM PTPRS PTPRU PWWP3A PXDN PXN PYGB QARS1 QSOX1 RAB11B RAB11FIP4 RAB11FIP5 RAB1B RAB3D RAB43 RAB5B RAB8A RABL6 RAD54L RAD54L2 RAI1 RALGAPA2 RALGAPB RALGDS RALGPS1 RALY RANBP3 RANGAP1 RAP1GAP2 RAPGEF1 RARA RAVER1 RBBP6 RBM10 RBM14 RBM19 RBM20 RBM28 RBM33 RBM42 RBM5 RBPMS RBPMS2 RCC2 RCOR2 REC8 RECQL4 RECQL5 RELA RELN REPS1 RERE REXO1 RFFL RFT1 RFTN1 RFX1 RFX6 RGL2 RGL3 RGL4 RGP1 RHBDD2 RHBDF1 RHBDF2 RHOBTB2 RHOBTB3 RHOT2 RIBC1 RIC3 RIMS3 RIOX1 RIPOR1 RNF123 RNF213 RNF216 RNF25 RNF40 RNF44 RNPEPL1 ROBO3 ROR2 RPAP1 RPS6KA2 RPTOR RRAGB RRBP1 RREB1 RRP12 RSPH9 RSRP1 RTEL1 RTKN RTL1 RTL5 RTL8C RTL9 RTTN RUNX1 RUSC2 RUSF1 RUVBL2 RXRA RYR1 RYR3 SACK1F SACK1H SAFB SAFB2 SALL2 SAMD1 SAMD4B SAP130 SAP30BP SBF1 SBK1 SCAF1 SCAF4 SCAMP4 SCAP SCARA3 SCARB1 SCD5 SCN4A SCN5A SCNN1A SCRIB SCUBE3 SCYL1 SDC3 SDHA SDK1 SDK2 SEC14L1 SEC14L2 SEC16A SEC24C SEC24D SEC31A SEC31B SELENON SEMA3F SEMA4B SEMA4C SEMA4D SEMA5A SEMA6A SEMA6B SEMA6C SEPTIN8 SEPTIN9 SERF1B SERPINA10 SERPINB9 SERPINF1 SERPING1 SERPINH1 SETD1A SETD1B SETD5 SETDB1 SEZ6L2 SF1 SF3A1 SF3A2 SF3B2 SF3B3 SF3B4 SFI1 SFPQ SFRP1 SGCD SGIP1 SGSH SGSM2 SGSM3 SH2B1 SH2B3 SH3BGRL3 SH3BP1 SH3BP2 SH3GL1 SH3GLB2 SH3PXD2A SH3PXD2B SH3RF2 SHANK2 SHANK3 SHB SHC1 SHH SHISA5 SHISA6 SHKBP1 SHROOM2 SHROOM3 SHROOM4 SIDT2 SIK3 SIN3A SIN3B SIPA1 SIPA1L1 SIPA1L2 SIPA1L3 SKI SKIC2 SLC12A4 SLC12A7 SLC15A2 SLC16A2 SLC19A1 SLC1A3 SLC1A5 SLC22A23 SLC25A22 SLC25A23 SLC25A37 SLC26A6 SLC27A1 SLC2A14 SLC2A3 SLC2A4RG SLC35E2B SLC35F5 SLC35F6 SLC36A1 SLC38A12 SLC38A7 SLC3A2 SLC41A1 SLC44A2 SLC4A11 SLC4A2 SLC4A3 SLC4A8 SLC6A4 SLC6A6 SLC6A8 SLC7A1 SLC7A3 SLC7A5 SLC7A6 SLC7A6OS SLC7A8 SLC9A1 SLC9A8 SLCO2A1 SLIT3 SLX4 SMAD3 SMARCA4 SMARCB1 SMARCC1 SMARCC2 SMARCD1 SMARCD2 SMC1A SMCR8 SMG1 SMG5 SMG6 SMG9 SMIM10L2A SMPD1 SMPD4 SMTN SNAPC4 SND1 SNRNP200 SNRNP70 SNRPA SNX19 SNX27 SNX33 SON SORBS3 SORCS1 SORL1 SORT1 SOX12 SOX13 SP2 SPAG5 SPARC SPATA20 SPATA31H1 SPDYE17 SPDYE18 SPDYE6 SPEN SPG7 SPHK2 SPHKAP SPIN3 SPINT1 SPPL2B SPRED2 SPTAN1 SPTB SPTBN1 SPTBN2 SQSTM1 SRC SRCAP SREBF1 SREBF2 SRF SRGAP1 SRGAP2 SRRM2 SRRT SRSF1 SRSF2 SRSF3 SSBP3 SSH2 SSRP1 ST14 ST3GAL1 ST3GAL2 STARD9 STAT2 STAT6 STC1 STIM1 STK10 STK25 STK35 STK36 STRIP1 STRN4 STX1B STXBP1 STXBP2 STXBP5L SUFU SUGP2 SULF2 SUN1 SUPT5H SUPT6H SV2A SVIL SYMPK SYNE3 SYNGAP1 SYNPO SYT17 SYT2 SYVN1 SZT2 TACC2 TACC3 TAF10 TAF15 TAF1C TAF6 TAGLN2 TANC2 TAOK2 TAPBP TARBP1 TAS2R19 TAS2R20 TAS2R3 TAS2R30 TAS2R50 TBC1D13 TBC1D16 TBC1D17 TBC1D24 TBC1D3F TBC1D3L TBC1D9 TBC1D9B TBCD TBKBP1 TBL3 TBP TBX3 TCF25 TCF7L1 TCF7L2 TCOF1 TEAD3 TECPR2 TECR TENM1 TENM3 TENM4 TENT4A TEP1 TET3 TEX13B TEX261 TFCP2L1 TFE3 TGFB1 TGFB2 TGFBRAP1 THADA THBS1 THBS3 THOP1 TIMELESS TIMM10B TIMP2 TIMP3 TIPE3 TJAP1 TJP1 TJP2 TKFC TKT TLE2 TLE3 TLN1 TLN2 TM9SF4 TMC6 TMED4 TMEM120B TMEM127 TMEM131 TMEM131L TMEM132A TMEM161A TMEM164 TMEM184B TMEM214 TMEM259 TMEM63A TMEM63B TMEM63C TMEM8B TMEM94 TMPPE TMTC2 TMUB2 TNC TNFRSF19 TNIK TNIP1 TNK2 TNPO2 TNRC18 TNS1 TNS3 TNXB TOM1 TOM1L2 TONSL TOP3A TOP3B TOX4 TP53BP1 TP53I11 TP53INP2 TPCN1 TPM2 TPP1 TRABD2B TRAF7 TRAK1 TRAM2 TRANK1 TRAP1 TRAPPC14 TRAPPC9 TRIM17 TRIM25 TRIM26 TRIM28 TRIM41 TRIM46 TRIM52 TRIM66 TRIO TRMT2A TRMT44 TRO TROAP TRPC4AP TRPM2 TRPV1 TRRAP TSC2 TSPAN14 TSPAN18 TSPOAP1 TSPYL1 TSPYL2 TSR2 TTC14 TTC28 TTC31 TTC7A TTLL12 TTLL3 TTLL4 TTLL5 TTN TTYH3 TUB TUBB TUBB3 TUBB4A TUBB4B TUBG1 TUBG2 TUBGCP2 TUBGCP6 TULP3 TVP23C TXLNA TYK2 TYRO3 U2AF2 UBA1 UBAP2 UBAP2L UBC UBE2O UBE3B UBFD1 UBN1 UBQLN2 UBQLN4 UBR2 UBR4 UBTF UGT3A1 UHRF1 ULK1 ULK3 ULK4 UNC13A UNC13B UNC13C UNC45A UNC5A UNC5B UNC79 UNC93B1 UPF1 URB1 USB1 USH1C USP11 USP19 USP2 USP20 USP22 USP36 USP4 USP48 USP5 USP54 USP9X VAMP1 VAMP2 VANGL2 VARS1 VARS2 VASH1 VASP VAT1 VAV2 VCAN VCL VCP VEGFA VIM VMP1 VPS11 VPS13B VPS13D VPS18 VPS35L VPS39 VPS4A VPS52 VPS53 VWA5A VWA8 VWC2L VWCE VWDE WASF2 WASHC1 WASHC2A WBP2 WDFY2 WDFY3 WDR1 WDR13 WDR24 WDR27 WDR33 WDR4 WDR6 WDR62 WDR90 WDTC1 WFS1 WHRN WIZ WLS WNK1 WNK2 WSB1 WWC1 WWP2 XAB2 XDH XPO5 XPO6 XYLT2 YJU2B YLPM1 YPEL4 ZBTB16 ZBTB4 ZBTB40 ZC3H18 ZC3H3 ZC3H4 ZC3H7B ZDHHC6 ZDHHC8 ZDHHC9 ZER1 ZFAND3 ZFHX2 ZFHX3 ZFYVE26 ZFYVE27 ZMIZ1 ZMIZ2 ZMYM3 ZNF117 ZNF142 ZNF154 ZNF207 ZNF26 ZNF316 ZNF318 ZNF324 ZNF335 ZNF384 ZNF385A ZNF423 ZNF445 ZNF462 ZNF496 ZNF512B ZNF574 ZNF587 ZNF589 ZNF592 ZNF609 ZNF646 ZNF687 ZNF710 ZNF747 ZNF777 ZNF785 ZNF8 ZNF865 ZSWIM4 ZSWIM5 ZSWIM6 ZSWIM8 ZYX ZZEF1
